Paper: PMC11213077
Source: Rummagene, which extracts columns of genes from supplementary tables. Genes are given as human symbols even where the study used another organism, and not in the table's order.

Column: media-1.xlsx-Supplementary_Table_2-Unnamed_0
Genes (148): ABLIM2, ACTR3B, ADCYAP1, AFF2, AKAP12, ALDH1A1, ALDH1L2, ANKRD35, AOPEP, AP1S1, APBA2, APOB, ARC, ARK2C, ARPP21, ATP2A1, BDNF, BICDL1, CACNB1, CD83, CDHR3, CIMIP2C, CORO1A, COX6B2, CRTAC1, CYB5D1, DGKE, DNAJB5, DOK4, DUSP4, EFR3B, EGR3, EGR4, EIF2S3, ELP5, EML6, ENKD1, EPB41, ERFE, ERGIC1, ETV5, FAM107A, FAM131A, FAM13B, FBXO17, FBXO40, FBXO9, FMNL1, GJC3, GPR3, HECTD2, HEY1, HOMER1, HSPB1, HTRA3, HVCN1, IFT56, IGDCC4, KCNIP3, KCNJ14, LAMB3, LIG4, LMO3, LRRC75A, LYPD5, LZTS3, MAPK11, MEAK7, MICAL2, MICU1, MMP17, NAT16, NECAB2, NGB, NNAT, NPAS2, NPHP4, NPTX2, NRN1, NRSN1, NTM, NXPH3, OPRK1, P2RX2, P4HA1, PAXX, PCNX2, PCSK1, PCTP, PCYT1B, PDE10A, PIP5K1C, PKIG, PLCXD2, PLXDC1, PLXNA1, PMS2, POLDIP2, PPFIBP2, PPME1, PRKAB2, PRTN3, PSME4, R3HDM2, RAB40C, RAI14, RARA, RASGRF1, REC8, RFTN1, RHOBTB2, RPS6KA3, RTN4, SCN7A, SEMA4F, SH3BP1, SIPA1L2, SLC47A1, SMPDL3A, SNED1, SNX8, SPACA9, SPATA17, SPATA2L, SPNS2, SPRED3, STK40, SYT12, THBS1, TIPE3, TMC8, TMEM158, TMEM74B, TMEM97, TMPRSS3, TNNT2, TP53I11, TP53INP2, TSR1, UNC79, VGF, VIPR1, VPS33B, VWA3B, WDR93, ZDHHC22, ZDHHC23, ZHX1

Column: media-1.xlsx-Supplementary_Table_2-Unnamed_3
Genes (116): ACY3, ADAM28, ADGRE1, ADRB2, AIF1, AOAH, APBB1IP, B3GNT5, BHLHE41, BIN2, C10orf105, C3, CLEC17A, CMKLR1, CNPY3, COL8A2, CPED1, CSF1R, CSF2RA, CSTA, CTTNBP2NL, CX3CR1, CYB561A3, CYFIP1, CYTH4, DENND2D, DHRS9, DHRSX, DOCK8, DRAM2, FAM177B, FAM3B, FCAR, FGD2, FMNL3, FYB1, GLYATL2, GPR183, GPR82, HAMP, HCK, HK2, IFI16, IGSF10, IKZF1, IL16, INPP5D, IRF5, IRF8, ITGAM, LAPTM5, LILRB3, LPAR5, LPXN, LSP1, LYL1, MAF, MARK2, MILR1, MMRN1, MOB1A, MPEG1, MRC1, MSH3, NCKAP1L, NLRP3, NOL4L, OLFML3, OLR1, OTULINL, P2RY12, P2RY13, PALD1, PCBD1, PLCB2, PLD4, PLVAP, PSTPIP1, PTAFR, PTGS1, PYCARD, RAB27A, RASAL3, RASGEF1C, REEP4, RGS10, RUNX1, SAMHD1, SAMSN1, SELPLG, SH2B3, SIGLEC10, SLC29A3, SLC2A5, SLC2A8, SOCS6, SPNS3, SRGAP2, SRGAP2B, SRGAP2C, ST6GAL1, SUCNR1, SUSD3, TAGAP, TAL1, TFDP1, TGFB1, TGFBR3, TLR10, TMEM119, TMEM52B, TMIGD2, TNFRSF13C, WAS, WDFY4, XIRP1

Column: media-1.xlsx-Supplementary_Table_2-Unnamed_6
Genes (137): ABCC3, ABCG8, ACP4, ADAMTS8, ADAMTS9, ADGRA3, AEBP1, AGFG2, ANGPT1, AP4M1, APLNR, APOL4, AQP1, AQP4, ARMC3, ASAH1, ATG3, AVIL, BOC, C1orf87, C4B, CCDC163, CD44, CDCA7, CFAP47, CFI, CHI3L1, CHI3L2, CHIT1, CIMAP3, CLU, CNGA3, CP, CPXM2, CRISPLD1, CYP4F12, CYP4F3, DLEC1, DTNA, EMP3, ENTPD2, ENTREP1, EPCIP, EVA1A, FBXO27, FCGBP, FOXJ1, FSTL3, FYB2, GALNT12, GALNT15, GDPD2, GFAP, GLP1R, GMPR, GPR161, GRAMD2A, GRPEL1, GSDMA, GYG2, HEMK1, HSD3B7, HSPB8, IGSF1, IGSF5, IHO1, ITGB4, ITPKB, KCND1, LAMA1, LIMK2, LIX1, LPAR4, MAOB, MFHAS1, MSX2, MYL3, NBPF1, NPNT, NUPR1, OBSL1, OSGIN2, OSMR, OTOG, P2RY2, PDPN, PFKFB2, PIGH, PIRT, PLA2G12A, PLAAT4, PLCD1, PLCD3, PLEKHA4, PLEKHA7, PLIN1, PLSCR4, PODNL1, POU6F2, PPP2R5A, PTN, PXDC1, RASL12, RBP5, RFWD3, RGS22, RGS9, ROM1, SAMD11, SCGB1D2, SERPINA3, SERPINI2, SFRP2, SLC16A9, SLC38A1, SLC7A2, SMIM1, SNRPB2, SORBS1, SPARC, SPHK1, SRPX, SSC5D, ST6GALNAC2, STAT3, STK33, SYNC, TJP2, TLCD1, TNC, TNFAIP2, TSLP, TTLL9, USH1C, VMO1, WDR49, ZNF195

Column: media-1.xlsx-Supplementary_Table_2-Unnamed_9
Genes (136): ABI3, ACAN, AGAP4, AIM2, APOC1, APOM, ARHGAP15, ARHGAP30, ARHGAP36, ARSB, ATG4D, BICC1, BTG3, C12orf60, C19orf67, CD14, CD300LF, CD37, CD69, CD74, CFAP69, CIITA, CIMAP1C, CIMIP2B, CLEC5A, CLEC7A, CMTM3, COA1, CRACR2A, CYBB, CYP2C8, CYTL1, DHRS7C, DPH6, ERMAP, F7, FAHD2A, FAT2, FCER1G, FCGR1A, FPR3, GAPT, GATA1, GIPC3, GRIFIN, GYPC, HACD4, HBE1, HCST, HLA-DMA, HLA-DMB, HLA-DOA, HLA-DPA1, HLA-DPB1, HLA-DQA1, HLA-DQB1, HLA-DQB2, HLA-DRA, HLA-DRB1, HLA-DRB5, HNRNPC, HPSE, IL10RA, IL4I1, ITGAX, ITGB7, KCNN4, KRIT1, LENG9, LGALS9, LILRA2, LILRB2, LRRTM2, LST1, MIS12, MS4A14, MS4A4A, MS4A4E, MS4A6A, MS4A7, MSLN, MSR1, MTHFD2, MYL5, NAGK, NKX1-2, NOTUM, NRK, NUP93, NXF3, P2RX1, PARVG, PAX9, PEMT, PKDREJ, PRAM1, PTCRA, PTPN7, RAP1B, RFX5, RPH3AL, S100A3, SIGLEC12, SIGLEC7, SIGLEC9, SLC11A1, SLC15A2, SLC37A2, SMAGP, SNX29, SOWAHD, SRD5A1, SRP19, STEAP3, TAOK3, TGFBR1, TLR2, TMEM170A, TNFRSF14, TRAPPC14, TRAPPC3L, TREM2, TREML1, UVSSA, VAT1, VCX, VENTX, WDR45, XKR8, YBX2, ZCCHC8, ZKSCAN3, ZMYM1, ZNF480, ZNF491, ZSCAN18

Column: media-1.xlsx-Supplementary_Table_7-Unnamed_0
Genes (46): ANGPT1, APLNR, AQP1, AQP4, C1orf87, C4B, CD44, CHI3L1, CHI3L2, CIMAP3, CNGA3, ENTREP1, EPCIP, FSTL3, GFAP, GLP1R, GMPR, GYG2, HSPB8, ITGB4, ITPKB, LIMK2, LPAR4, MAOB, MSX2, NPNT, OSMR, P2RY2, PDPN, PFKFB2, PIRT, PLAAT4, PLCD3, PLEKHA4, PLSCR4, SAMD11, SERPINA3, SFRP2, SLC16A9, SPHK1, SRPX, STAT3, TJP2, TNC, TNFAIP2, USH1C

Column: media-1.xlsx-Supplementary_Table_7-Unnamed_3
Genes (48): ABI3, ARHGAP30, BTG3, CD14, CD74, CIITA, CIMIP2B, CLEC5A, CLEC7A, CMTM3, CYBB, FCER1G, FPR3, HCST, HLA-DMA, HLA-DMB, HLA-DOA, HLA-DPA1, HLA-DPB1, HLA-DQA1, HLA-DQB1, HLA-DRA, HLA-DRB1, HPSE, ITGAX, LGALS9, MS4A4A, MS4A4E, MS4A6A, MS4A7, MSLN, MSR1, NAGK, NUP93, P2RX1, PARVG, PRAM1, PTPN7, SLC11A1, SLC15A2, SLC37A2, STEAP3, TGFBR1, TLR2, TNFRSF14, TREM2, TREML1, VENTX
